Paper: PMC12643490
Source: Rummagene, which extracts columns of genes from supplementary tables. Genes are given as human symbols even where the study used another organism, and not in the table's order.

Column: jciinsight-10-196933-s247.xlsx-2B-Genes
Genes (288): MMGT1 PTGIS SMCR8 MRPL4 APOB MYO1D FERMT2 L1CAM USP17L10 AKAP12 LTBP2 CLU TNC NDUFB7 MFGE8 TNXB COL5A1 MGP COX7A1 PROCR FERMT3 ATP5MJ OLFML3 ATP2A3 BCL2 SH3GL1 COL12A1 TMEM119 ADAMTSL4 CMC2 SERPIND1 SFXN3 RFLNB COL6A3 SMIM20 ALDH1A2 RILP CA4 RUSF1 SERPINE2 DGKZ CHDH FUNDC2 ISLR EIF4A3 TUBB8 DR1 SEPTIN6 BGN TCOF1 PLIN2 C9 API5 F10 ELMO1 ANXA4 CFAP43 PTDSS2 GPD1 SORT1 MYH10 ILF2 DDAH1 S100A11 IKBIP C8G SDK1 PAPLN ABI3BP FBLN2 AIDA ENDOD1 SRSF10 SCO2 CNN2 ACTR2 HTRA3 PLEK CFH ART3 MTRF1L ECSIT CAPG NDUFA1 PEAK1 RBM39 PERM1 FN1 FGB COL14A1 A2M AHSG KCTD10 SCP2 GIT2 NPPA POSTN COL1A2 SLC16A7 APOE RAD23B TF MYG1 BNIP3 PDF ANKRD1 APAF1 ATP4A FAM177A1 TAB1 EEF1B2 CBX3 CAMLG C1QC ITGB2 PACSIN2 S100A6 ACACB EIF4B PLEKHA6 MYCT1 IPO5 UBE2M MMP9 TMEM126B LUM BUB3 NFIB VIM USP15 CRTAC1 IGLL5 ENO2 RAD50 TXNDC5 JCHAIN EHD3 NDUFB6 ST3GAL6 SPP2 VCAN ITIH2 RAB12 NINJ2 DCN RTRAF RPS23 ACBD3 AIFM1 STRIP1 RYR2 PKP4 PGLYRP2 EFEMP2 PTGES3 VWF ASPN TWF2 COX5B GP1BB SUSD2 CP F8 MPP1 IGFALS LTBP3 PRR33 PRPH PLN GOLIM4 PRKAR2B KNG1 CHCHD7 C4B_2 PRPS1 HYI SPRY4 SGPL1 LRRC14B AKR1C1 AFM NDUFB8 CCDC80 TMEM41B GASK1B CORO6 MRPS10 FGA LACTB TIMM23 CPN1 TGFBI SIDT2 MYH6 PAFAH1B3 PLVAP C5 NIBAN2 MYOF LRRFIP1 UQCR10 ARB2A HARS1 HTRA1 NPLOC4 ACSF3 F7 LAMTOR1 FBLN1 IRS2 FKBP11 SUGT1 LCP1 P3H1 XPO7 COX8A LOXL1 PLXDC2 COQ10A MT-ATP8 STOML2 SLC30A1 C3 COL6A2 THBS3 FETUB EFNB1 TSC22D2 AEBP1 EFEMP1 PAFAH1B2 SNCA MGAT1 FGG PHKG1 MAP1A LTBP4 UBA2 RCC2 GOLM2 CFP CA1 UQCRH ACTR10 PLPP7 COL3A1 OLFML1 PET117 NDUFB11 REEP6 SDCBP ILF3 PROS1 SERPINA5 HAPLN1 SPTA1 SNRPD1 RBP4 TIAL1 SERPINF1 SLC4A1 GUCY1A1 KIDINS220 MSI2 NAP1L1 MTUS2 NMT1 ZSWIM8 SDC2 TELO2 C8B PIGK ANXA5 OGN GTF3C5 ITIH3 DDAH2 TGM2 FBLN5 ITIH1 MNDA USP13 STAT1 PPM1A P4HA2 SERPING1 PRELP C1QB

Column: jciinsight-10-196933-s247.xlsx-3D-Genes
Genes (65): COL14A1 LTBP2 S100A6 FGB KNG1 SERPINE2 VWF ITIH2 MFGE8 AEBP1 DCN PAPLN PRELP P4HA2 A2M LUM TNC PLXDC2 C1QC LOXL1 HTRA3 S100A11 COL6A2 ITIH3 LTBP4 SDC2 SERPINF1 FN1 BGN LTBP3 VCAN TGFBI OGN FGG FBLN1 SERPINA5 COL6A3 EFEMP1 ANXA4 FBLN5 ABI3BP HAPLN1 THBS3 ADAMTSL4 FGA COL1A2 MMP9 TGM2 F7 EFEMP2 SERPIND1 C1QB COL12A1 ITIH1 FBLN2 HTRA1 SERPING1 ASPN IGFALS F10 COL3A1 MGP POSTN TNXB COL5A1

Column: jciinsight-10-196933-s247.xlsx-5C-Genes
Genes (12): POSTN MYH6 THBS3 MYH10 TPM2 ITGB1BP2 ITGB2 TNXB FN1 FERMT3 PARVB MYOM2
